Paper: PMC7925030
Gene lists read by software from the paper's tables and supplementary files (Rummagene). Names were converted to human gene symbols, whatever the organism studied; row order is not kept.

Column: BMRI2021-6662114.nxml--Gene_ID
Caption: to these five key genes had higher mortality and shorter survival periods (Figures 6(a)–6(e), **Table 4**  The aliases and gene function of 5 key genesCDK1NDC80HMMRCDKN3PTTG1
Genes (6): CDK1, CDKN3, GAPDH, HMMR, NDC80, PTTG1

Column: BMRI2021-6662114.nxml--Gene_name
Caption: to these five key genes had higher mortality and shorter survival periods (Figures 6(a)–6(e), **Table 4**  The aliases and gene function of 5 key genesCDK1NDC80HMMRCDKN3PTTG1
Genes (10): AURKA, CCNB1, CDK1, CDKN3, CENPF, FOXM1, HMMR, NDC80, PTTG1, TOP2A

Column: BMRI2021-6662114.nxml--Gene_symbol
Caption: to these five key genes had higher mortality and shorter survival periods (Figures 6(a)–6(e), **Table 4**  The aliases and gene function of 5 key genesCDK1NDC80HMMRCDKN3PTTG1
Genes (5): CDK1, CDKN3, HMMR, NDC80, PTTG1
